Paper: PMC10720112
Gene lists read by software from the paper's tables and supplementary files (Rummagene). Names were converted to human gene symbols, whatever the organism studied; row order is not kept.

Column: 12979_2023_Article_397.nxml--Target_gene
Caption: was performed using SYBR (Takara, Japan) on a Roche 480 machine (Basel, Switzerland). Table **1.**  Sequences used for RT‒qPCRTNF-αIL17ATLR4NF-κBMYD88IL-1βIL-4IL-10
Genes (5): IL4, IL10, TLR4, MYD88, IL17A
